Paper: PMC8526739
Gene lists read by software from the paper's tables and supplementary files (Rummagene). Names were converted to human gene symbols, whatever the organism studied; row order is not kept.

Column: 41420_2021_682_MOESM1_ESM.docx-0-Gene
Caption: of KDM4D protein in 786-O cells was significantly reduced (P < 0.001, Supplementary Fig. **1A, B**)  Supplementary materials
Genes (6): FLT4, AKT3, PLXND1, KDM4D, JAG1, STAT1
